Paper: PMC11142921
Gene lists read by software from the paper's tables and supplementary files (Rummagene). Names were converted to human gene symbols, whatever the organism studied; row order is not kept.

Column: 41589_2023_1535_MOESM4_ESM.xlsx-Fig_2E-Sensor_Location
Genes (18): C6, NDUFA2, F8, SEMA4D, TWF1, F5, CD80, C5, ARHGEF15, UBA7, F7, CLIC1, C7, GPANK1, ATP5PF, MAB21L3, MSH5, ACKR2

Column: 41589_2023_1535_MOESM7_ESM.xlsx-Fig_S2B_364_365_0_mM_Ca-Assoc_Sample_Loc; 41589_2023_1535_MOESM7_ESM.xlsx-Fig_S2B_365_2_mM_Ca-Assoc_Sample_Loc
Genes (6): NDUFA2, ACKR2, HMX1, UBA7, F8, ATP5PF

Column: 41589_2023_1535_MOESM7_ESM.xlsx-Fig_S2B_364_365_0_mM_Ca-Loading_Well_Location; 41589_2023_1535_MOESM7_ESM.xlsx-Fig_S2B_365_2_mM_Ca-Loading_Well_Location
Genes (6): MSH5, C5, OR6A2, C7, GPANK1, ARHGEF15

Column: 41589_2023_1535_MOESM7_ESM.xlsx-Fig_S2B_364_365_10_mM_Ca-Sensor_Location
Genes (6): C5, TWF1, ARHGEF15, ACKR2, MAB21L3, C6

Column: 41589_2023_1535_MOESM11_ESM.xlsx-Fig_S7E_E6-Loading_Well_Location
Genes (8): ARHGEF15, OR6A2, KRT7, C5, GPANK1, KRT5, MSH5, C7
